Paper: PMC3173450
Gene lists read by software from the paper's tables and supplementary files (Rummagene). Names were converted to human gene symbols, whatever the organism studied; row order is not kept.

Column: pone.0024542.s015.xlsx-Homo_sapiens-New_Nomenclature
Caption: All accession numbers for all SR proteins used in these analyses are available in **Table S2**  Information on SR genes used in this study. Excel file with accession numbers, sub-family designations, protein lengths, intron number, strand information, molecular weights, revised nomenclature and domain locations and organization of all SR genes used in this study.(XLSX)  Click here for additional data file
Genes (10): SRSF1, SRSF11, SRSF2, SRSF3, SRSF4, SRSF5, SRSF6, SRSF7, SRSF8, SRSF9

Column: pone.0024542.s015.xlsx-Mus_musculus-New_Nomenclature
Genes (11): SRSF1, SRSF10, SRSF11, SRSF12, SRSF2, SRSF3, SRSF4, SRSF5, SRSF6, SRSF7, SRSF9

Column: pone.0024542.s015.xlsx-Gallus_gallus-New_Nomenclature
Genes (8): SRSF1, SRSF11, SRSF2, SRSF3, SRSF4, SRSF5, SRSF6, SRSF7

Column: pone.0024542.s015.xlsx-Xenopus_tropicalis-New_Nomenclature
Genes (9): SRSF1, SRSF11, SRSF2, SRSF3, SRSF4, SRSF5, SRSF6, SRSF7, SRSF9
